Gene lists read by software from the paper's tables and supplementary files (Rummagene). Names were converted to human gene symbols, whatever the organism studied; row order is not kept.

Genes (38): ETNK2, IFNG, MTURN, PTCD2, LMOD1, DLX5, STARD8, TINCR, TLR2, RBM41, CROT, HAS1, F2RL2, TCEAL9, SPAG7, COL14A1, TAC1, KRTAP13-4, SMPX, DCC, C11orf68, CHRNG, APOBEC4, TNNI3, NLRP10, SLCO1C1, CACNA2D2, COL8A1, CHRNA4, TGIF1, ABHD16B, ANK1, C3orf52, TNNT3, TCN1, INSRR, MYH2, HOXA11
Column: 1866-1955-5-15.nxml--Unnamed_1
Caption: DNA methylation values from the replication cohort samples and in a pooled analysis (Table **1**)  Top 40 differentially methylated CpG sites identified in the discovery cohortGeneHOXA11TCN1PTCD2TAC1ETNK2APITD1MYH2WBP5TNNI3DLX5SMPXTLR2COL14A1C7orf41TNNT3ANK1INSRRC20orf135IFNGTGIF1LMOD1CACNA2D2C11orf68SLCO1C1C3orf52COL8A1DCCFLJ44881HAS1SPAG7KRTAP13-4NLRP10F2RL2CHRNA4CROTPLAC2RBM41APOBEC4CHRNGSTARD8

Paper: PMC3700820
